Gene lists read by software from the paper's tables and supplementary files (Rummagene). Names were converted to human gene symbols, whatever the organism studied; row order is not kept.

Genes (36): ACE, ALCAM, ANPEP, BSG, CD151, CD164, CD4, CD44, CD46, CD47, CD55, CD58, CD59, CD63, CD70, CD81, CD9, DPP4, EGFR, ERBB2, F3, FAS, FUT4, ICAM1, IL6ST, ITGA1, ITGA3, ITGA5, ITGB1, ITGB3, MME, MUC1, NCAM1, NT5E, SEMA7A, THY1
Column: v1.xml-Table_1-MARKER

Genes (77): ALCAM, ANPEP, B3GAT1, BSG, C5AR1, CD14, CD151, CD164, CD200, CD27, CD28, CD34, CD36, CD38, CD4, CD40, CD44, CD46, CD47, CD5, CD55, CD58, CD59, CD63, CD69, CD70, CD74, CD80, CD81, CD83, CD84, CD9, CD99, CEACAM8, CR1, CTLA4, DPP4, ENTPD1, ERBB2, F11R, F3, FAS, FCAR, FUT4, GP9, ICAM1, ICAM2, ICAM3, IFNGR1, IGF1R, IL6ST, ITGA1, ITGA5, ITGB1, ITGB2, ITGB3, LAMP1, LAMP2, LRP1, MCAM, MME, MUC1, NCAM1, NGFR, NT5E, PDCD1LG2, PTPRC, SELE, SELL, SELP, SEMA7A, SPN, TFRC, THBD, THY1, TNFRSF8, TSPAN7
Column: v1.xml-Table_2-MARKER

Paper: PMC13203988
